Source: Rummagene, which extracts columns of genes from supplementary tables. Genes are given as human symbols even where the study used another organism, and not in the table's order.

Genes (55): BCL6 BTLA CCL2 CCR7 CD163 CD19 CD1C CD2 CD28 CD3E CD3G CD4 CD68 CD79A CD8A CD8B CD96 CEACAM8 CSF1R CTLA4 CXCR4 FOXP3 GZMB HLA-DPA1 HLA-DRA IDO1 IFNG IL10 IL17A IL21 IRF5 ITGAM ITGAX KDR KIR2DL1 KIR2DL3 KIR2DL4 KIR2DS4 KIR3DL1 KIR3DL2 LAG3 MS4A4A NRP1 PTGS2 STAT1 STAT3 STAT4 STAT5A STAT5B STAT6 TBX21 TGFB1 TGFBR1 TIGIT VSIG4
Column: fmed-08-795849.nxml--Unnamed_1
Caption: We comprehensively evaluated the biological role of NTF3 in the TME through CIBERSORT (**Table 4**)  Spearman correlation analysis between NTF3 and markers of immune cells in HCCPDCD1 (PD-1)CTLA4LAG3HAVCR2 (TIM3)GZMBBTLACD244 (SLAMF4)CD274 (PD-L1)CD96IDO1KDRPDCD1LG2 (PD-L2)TGFBR1TIGITCD3ECD3GCD28CD2CD8ACD8BCD4CD40LG (CD40L)CXCR4TBX21STAT4STAT1IFNGSTAT6STAT5ABCL6IL21STAT3IL17AFOXP3STAT5BTGFB1IL2RA (CD25)CD19CD79ACD86(B7-2)CSF1RCCL2CD68IL10IRF5PTGS2CD163VSIG4MS4A4ACEACAM8ITGAMCCR7FCGR3A(CD16)NCAM1(CD56)KIR2DL1KIR2DL3KIR2DL4KIR3DL1KIR3DL2KIR2DS4HLA-DRAHLA-DPA1CD1CNRP1ITGAX

Paper: PMC8685419
